Paper: PMC9916138
Gene lists read by software from the paper's tables and supplementary files (Rummagene). Names were converted to human gene symbols, whatever the organism studied; row order is not kept.

Column: ijerph-20-02603.nxml--Code
Caption: classification in the Energy Statistics Yearbook. The merged industrial sector classification is detailed in **Table 1**  Industry Sector ClassificationC1C2C3C4C5C6C7C8C9C10
Genes (8): C12orf57, C2, C3, C4A, C5, C6, C7, C9
